Paper: PMC12659123 (part 3 of 4)
Gene lists read by software from the paper's tables and supplementary files (Rummagene). Names were converted to human gene symbols, whatever the organism studied; row order is not kept.

Column: 12864_2025_12285_MOESM12_ESM.xlsx-Table_S12-Unnamed_1
Genes (811): ABCA1 ABCG1 ABTB2 ACHE ACP3 ADAM23 ADAMTS10 ADAMTS15 ADAMTS4 ADAMTS7 ADAP2 ADGRD1 ADGRE1 ADGRG6 ADORA1 ADORA3 AHDC1 AIF1 AIG1 AIM2 AJAP1 AK5 AKAP12 AKAP13 AKR1C3 ALOX5AP AMDHD1 AMIGO1 ANK1 ANK2 ANK3 ANKRD29 ANKRD55 ANKRD63 ANXA8L1 AP1S2 APBA1 APLN APOBR APOL6 ARFGEF3 ARHGAP39 ARHGAP5 ARK2C ARL4C ARMH1 ARRDC3 ASB2 ASIC1 ATG9B ATP10A ATP7B AXL AZIN2 B3GNT7 BAIAP3 BATF2 BATF3 BCAR1 BCL2A1 BEST4 BHLHE40 BLNK BMP4 BOK BRSK2 BTC C14orf132 C1S C1orf162 C1orf54 C1orf56 C2 C2orf72 C3orf80 C4orf54 C5 CA7 CA8 CACNA1B CACNA1D CACNA2D3 CACNB4 CAMKV CAMP CAPN12 CAPN5 CAV2 CCDC102A CCDC194 CCDC74A CCDC88B CCL2 CCL22 CCL23 CCL4 CCL4L2 CCN2 CCNJL CCPG1 CCR1 CCR2 CCR5 CCRL2 CD101 CD163 CD180 CD209 CD274 CD300A CD84 CD86 CD9 CDHR4 CDKL5 CDKN1C CEACAM4 CEACAM6 CEP70 CERS1 CFAP47 CFAP69 CFB CGN CHAC1 CHI3L1 CHST13 CHST4 CKAP4 CLBA1 CLCN4 CLEC12A CLEC12B CLEC4G CLEC5A CLEC7A CLIC6 CLMB CLSTN2 CMBL CMPK2 CNKSR3 CNR1 CNRIP1 CNTN4 COL12A1 COL4A4 COL6A1 COL6A2 COL9A2 CORO1A CPEB1 CPNE5 CRISPLD2 CRYBB1 CSF1R CSF2RB CSPG5 CTH CTSF CTTN CTXN1 CUL1 CUX2 CXCL12 CXCR3 CYBB CYP19A1 CYP26B1 CYP2S1 CYSLTR1 CYTIP DAPP1 DBNDD1 DDIT4L DDX60 DDX60L DENND11 DHRS9 DHX58 DIP2C DIPK1A DIXDC1 DKK2 DLEC1 DLEU7 DLG3 DLL1 DMPK DMWD DMXL2 DNAH7 DOC2B DOCK9 DOK4 DPYSL2 DTX4 DUSP15 DUSP16 DUSP4 DYRK3 DYSF E2F5 EAF2 EBF1 EBF3 ECE1 EDNRB EFNB2 EGR1 EGR2 ELAPOR1 ELAVL4 ELFN1 ELOVL3 ELOVL4 EMID1 ENAH ENDOD1 ENPP2 ENTPD1 EPB41L3 EPHA7 EPHB2 EPSTI1 ERG ESRP1 ESYT3 ETV7 EXOC3L1 FA2H FABP4 FAIM FAM167A FAM169A FAM171A2 FAM227A FAM43A FBLN5 FBXL2 FCAR FCER1G FCER2 FCGR1A FGD1 FGD2 FGD4 FGFR4 FGL2 FJX1 FLNC FLRT2 FOLR2 FOS FOXD4L1 FSTL1 FTCD FXYD6 FYN FZD7 GALNT16 GALR2 GAPT GARRE1 GAS7 GASK1A GBP1 GFRA2 GHRL GIMAP4 GLDN GLIS2 GLT1D1 GNA11 GNAL GNLY GPA33 GPLD1 GPR157 GPR176 GPR183 GPR55 GPR61 GPR65 GPR68 GPR85 GRIA3 GRM4 GRTP1 GSDME GSG1L GUCY2F GXYLT2 H2AC11 H2AC6 H2BC5 HACD1 HAVCR2 HCK HCN2 HECW1 HERC5 HES1 HESX1 HGF HHLA2 HIVEP2 HK3 HLA-DOB HLA-DPA1 HLA-DPB1 HLA-DRA HLA-F HOXA4 HSPA4L HSPA6 HSPB7 HTR7 HVCN1 ICAM4 IER5L IFI35 IFI44 IFIH1 IFIT1 IFIT2 IFIT3 IFIT5 IFNL1 IGDCC4 IGSF11 IGSF6 IGSF9 IKZF2 IL10RA IL12A IL17RC IL17RE IL1B IL1R1 IL1RN IL2RB IL4I1 IL7R INA INAVA INHBB IPCEF1 IQCK IRAG1 IRX6 ISG15 ISG20 ITGA11 ITGAL ITGAX ITGB5 ITIH4 JAK2 JAML JUP KALRN KANK1 KCNF1 KCNH2 KCNJ5 KCNK5 KCNN1 KCTD12 KDM7A KIAA1549 KIF26A KIF26B KIF5C KIR2DL4 KIRREL1 KLF4 KLHL13 KLHL27 KMO KREMEN2 KRT8 LAMB2 LAMC2 LAMP3 LARP6 LCNL1 LDOC1 LGALS12 LGMN LILRA1 LILRA6 LILRB1 LILRB2 LILRB4 LINGO3 LIPN LONRF2 LOXHD1 LOXL3 LPCAT2 LPO LRATD2 LRRC2 LRRC25 LRRC56 LSR LST1 LTBP1 LY86 LY96 LYSMD1 LYZ LZTS3 M1AP MAFB MAML2 MAP1A MAPK15 MAPT MARCHF1 MARCHF8 MARCKSL1 MAST1 MATCAP2 MEOX2 MEX3A MFAP4 MGAT5B MICAL1 MIMS2 MISP3 MLC1 MLXIPL MMP11 MMP2 MMP25 MOK MORC1 MORN4 MPEG1 MS4A4A MS4A4E MS4A6A MSR1 MSRB3 MST1R MTMR7 MTSS1 MTSS2 MUC19 MX1 MX2 MYO1B MYO7B MYORG MYOZ1 NAIP NANOS1 NCF2 NCKAP1 NDRG1 NEGR1 NELL2 NEO1 NEXN NFE2 NGFR NHS NIBAN1 NKD2 NLRC4 NLRP12 NMNAT2 NMUR1 NNMT NPR2 NPTX1 NR1H3 NR2F1 NR2F2 NRP1 NT5E NTSR1 NUAK1 NXPE3 OAF OAS2 OAS3 OASL OCLN OLFML2A OLFML3 OSBP2 OSBPL6 OSCAR OSMR OVCH1 P3H2 P3H3 PACSIN3 PALLD PALM PAQR5 PAQR9 PARP14 PARP9 PAX5 PBX4 PCDH12 PCK2 PCLO PCOLCE2 PDE9A PDGFRA PDPN PEX5L PGBD5 PHACTR1 PHLDB1 PID1 PIK3R5 PIP5K1B PKD1L3 PKD2L1 PKIB PKIG PKP2 PLB1 PLEKHA7 PLEKHG5 PLOD2 PLPP2 PLPPR4 PLXNA4 PLXNC1 PLXND1 PNOC PNPLA1 PPFIA4 PPL PRAM1 PRDM1 PRDM8 PRLR PRR18 PRR5L PRR7 PRRT4 PRSS36 PSAT1 PTCHD4 PTGDS PTGS1 PTK2B PTK7 PTPN13 PTPRO PTPRS PXYLP1 RAB27B RAB39A RAB8B RAC3 RAD9B RAPGEF3 RAPGEF4 RARG RASGRP1 RASGRP4 RASL11A RASSF4 REEP2 RFX8 RGL1 RGMA RGS16 RGS20 RHBDF1 RHEX RHOC RHPN2 RIGI RILPL1 RIN2 RNF144A RNF150 RORB ROS1 RPS6KA2 RSAD2 RSPH1 RSPO2 RSPO3 RTL3 RTN1 RTN4RL1 RUNDC3B RXFP1 RYR3 S100A8 S100A9 S100P S1PR5 SALL4 SAMD10 SAMD11 SAMD15 SAMD9 SAMD9L SAMHD1 SCIMP SCUBE2 SDS SECTM1 SELENBP1 SELENOM SELENOP SEMA3A SEMA3E SEMA3G SEMA4A SEMA6C SEMG1 SEPTIN4 SEPTIN5 SERPINB1 SERPING1 SFTPD SGK1 SGK2 SHC3 SHISAL1 SIGLEC1 SIGLEC10 SIGLEC11 SIGLEC12 SIGLEC14 SIGLEC16 SIGLEC6 SIM1 SIRPD SIRT4 SLAMF6 SLAMF8 SLAMF9 SLC11A1 SLC12A8 SLC13A3 SLC14A1 SLC15A2 SLC16A10 SLC16A14 SLC16A2 SLC16A9 SLC17A7 SLC18A1 SLC22A23 SLC24A3 SLC26A8 SLC29A4 SLC2A14 SLC2A3 SLC30A2 SLC35F1 SLC35G2 SLC38A3 SLC4A8 SLC51A SLC6A11 SLC6A12 SLC7A10 SLC8A1 SLC9A2 SLC9B1 SLIT1 SLITRK2 SMIM10L2A SMKR1 SMO SMPD3 SNAI2 SNTB2 SNX7 SOBP SORL1 SPAG17 SPARC SPATA18 SPI1 SPIRE2 SPP1 SPRED3 SPRY1 SPTB SPTBN2 SRPX2 SRRM3 SSPN ST3GAL5 ST3GAL6 ST6GALNAC3 STAB2 STAG3 STAP1 STAR STARD9 STAT4 STC2 STEAP1 STMN3 STUM STX1A STXBP1 SUCNR1 SUGCT SULF2 SYNPO SYNPO2 SYPL2 TAGAP TBXA2R TBXAS1 TCF23 TCF7L1 TCN1 TEAD3 TEK TENM1 TESC TESPA1 TFEC TGM2 TGM5 THEMIS2 THSD1 TIFAB TLDC2 TLR7 TLR8 TMCC3 TMEM132A TMEM132B TMEM150A TMEM176A TMEM215 TMEM255A TMEM37 TMEM52 TMPRSS13 TMT1A TNF TNFAIP8 TNFRSF12A TNFSF13B TNFSF15 TNNI2 TOR1B TP53INP1 TP53INP2 TPD52L1 TRABD2A TREM2 TREML2 TRIM69 TRIM71 TRPM8 TSGA10IP TSKU TSPAN12 TSPAN18 TSPAN6 TSPAN9 TTC39B UBASH3B UBE2L6 UPK3B USP18 UST VANGL2 VASN VAT1 VCAN VCX VIPR2 VSIR VSTM4 WARS1 WDR31 WDR93 WHRN WNK2 WNT11 WNT5A WNT7B WT1 WWTR1 YAP1 YBX2 YPEL3 ZBTB16 ZC3H12D ZCCHC18 ZDHHC11B ZDHHC19 ZFP36 ZFYVE28 ZNF366 ZNF395 ZNF853 ZSWIM5

Column: 12864_2025_12285_MOESM14_ESM.xlsx-Table_S14-Unnamed_5
Genes (428): ABCA1 ABCB11 ABRACL ABTB2 ACAA1 ACKR4 ADAM28 ADAMTS15 ADAP2 ADCY8 ADIG ADM ADRB2 AIG1 AKAP10 AKNAD1 AKR1A1 ALCAM ALDH1A2 AMBP ANGPT2 ANKH ANKRD13A ANKRD17 ANKRD22 APOL3 ARHGAP18 ARHGAP22 ARHGEF2 ARID4B ARID5B ARL11 ARMC2 ARPIN ARSG ARSJ ASAP1 ATG16L2 ATP1A1 ATP6V0D2 BCAR3 BCAS2 BCAT1 BCKDHB BCL2 BCOR BLCAP BLTP3A BMP2K BTD C10orf67 CCL4L2 CCN3 CCND1 CCR2 CD1A CD209 CD226 CD40 CDC42SE2 CDH17 CDH22 CDIN1 CDK14 CDK6 CERT1 CHRM3 CHST15 CHST2 CHSY3 CIITA CLCN1 CLDN23 CLEC5A CLNK CLRN3 CMKLR1 CNIH1 COA7 COL6A5 COL6A6 COLEC12 CORO1C CPB1 CPXCR1 CREB3L2 CRISPLD2 CTLA4 CTNNB1 CTSB CTSD CTSL CTTNBP2 CXCL8 CYB561 CYB561A3 CYB5R2 CYBB CYBRD1 CYFIP1 CYLC2 CYP26A1 CYP4X1 DAO DARS1 DCN DDX24 DESI2 DLEU7 DLX5 DMXL2 DOCK4 DST DUSP1 ECHDC3 EED EFR3A EGR1 ELAPOR1 ENAH EPG5 EPOP ETFA FA2H FABP4 FABP5 FEM1C FERMT2 FGF5 FGF6 FJX1 FLRT2 FMN1 FNDC3B FNIP2 FPR3 FZD8 GALC GAPVD1 GAS6 GBE1 GCOM1 GEM GEMIN6 GIMAP6 GINS3 GNAQ GNS GOT1L1 GPR15 GPRIN3 GRIK2 GRIK4 GRSF1 GSTK1 GSTO1 HAPLN3 HAVCR2 HDAC9 HHIPL2 HINT1 HK2 HMBOX1 HOPX HRH1 HS3ST3B1 IFNGR1 IFNGR2 IGF1 IGF2R IL1A IL1RAP INHBA INO80C INPP5F INTS8 IQGAP2 ITGA6 ITGAV IYD KANK1 KCNA2 KCNH7 KCNJ15 KCNK9 KCNN3 KHDRBS2 KITLG KLRG2 KREMEN2 KTN1 LDHAL6B LDLRAD4 LEPROTL1 LHFPL2 LIG1 LIPA LMNA LMX1B LRFN5 LRIG1 LRP1 LRP12 LRRC4C LRRK2 MAF MAFB MAK16 MAP2K5 MAP4K4 MAPK4 MARCHF1 MARCKSL1 MB21D2 MDFIC MED26 MED8 METTL6 MGLL MIEF1 MITF MKNK1 MMADHC MMP12 MRAP2 MRPL44 MSGN1 MSR1 MUC15 MUSK MYO1A MYRFL NAA25 NARS2 NCF2 NCKAP5L NCOA4 NEURL3 NHSL1 NIPSNAP2 NLN NOPCHAP1 NREP NRP2 NRXN3 NTN4 NUAK2 NUBP1 NXPH2 NYAP2 OLFML2B OLFML3 OLIG1 OLIG3 OR10P1 OSTF1 OTOGL OTUD1 P2RY6 PACRG PAPOLG PARM1 PATL1 PC PDE11A PDSS1 PHKB PHLDA1 PI15 PIK3CD PIM1 PLA2G6 PLA2G7 PLB1 PLEKHM2 PLXDC2 PLXND1 PPIH PPP1R17 PPP3R2 PRCP PRG4 PRLR PRR16 PTAFR PTGER4 PTGR3 PTPRG PYGL RAB27B RAB32 RAB35 RAB39A RAPGEF1 RAPGEF2 RASEF RASGRP3 RAX RBM43 RBM47 RBPJ REELD1 RFTN1 RFX8 RGL1 RHBDL3 RND3 RNF111 RNF135 RNF169 RPF1 RPS6KC1 RSPO3 RSU1 RUNX1 S100A16 S1PR1 S1PR3 SASH1 SATB1 SDHD SEC63 SESTD1 SF3B1 SGPP2 SGSH SKOR1 SLAMF6 SLAMF7 SLAMF8 SLC12A9 SLC18A1 SLC1A7 SLC30A10 SLC44A2 SLC46A2 SLC5A11 SLC7A1 SLC7A8 SLC8A1 SLCO2B1 SNAI2 SND1 SNX6 SOCS2 SORT1 SPCS3 SPEF2 SPIDR SPMIP2 SPRING1 SRC SRD5A3 ST7 STAT6 STX12 SULT1C2 SUMF1 SYS1 SYTL3 TAF1B TAS2R38 TBC1D1 TBC1D22A TBX15 TBXAS1 TCF4 TEX26 TFF3 TGFBI TIAM2 TIMP4 TLE1 TLR5 TLR8 TM4SF20 TMEM130 TMEM131 TMEM132B TMEM178B TMEM217 TMEM218 TMEM247 TMTC3 TNFRSF1A TNFSF15 TNIK TNKS TRIB1 TRIB2 TRIM33 TRIM55 TRMT5 TRPM1 TRPS1 TTC13 TTC27 TTC8 TUBB2A TVP23A UBE2E1 UBR2 UNC13C UPP1 USP36 USP40 USP46 USP6NL UST VAPA VAT1L VAV3 VCAN VPS13C VPS37A VRK2 WHRN WNT11 XRN1 XRN2 XYLT1 ZCCHC2 ZMAT4 ZNF366 ZNF385B ZNF462 ZNF496 ZNF511

Column: 12864_2025_12285_MOESM14_ESM.xlsx-Table_S14-Unnamed_6
Genes (427): ABCA1 ABCB11 ABRACL ABTB2 ACAA1 ACKR4 ADAM28 ADAMTS15 ADAP2 ADCY8 ADIG ADM ADRB2 AIG1 AKAP10 AKNAD1 AKR1A1 ALCAM ALDH1A2 AMBP ANGPT2 ANKH ANKRD13A ANKRD17 ANKRD22 APOL3 ARHGAP18 ARHGAP22 ARHGEF2 ARID4B ARID5B ARL11 ARMC2 ARPIN ARSG ARSJ ASAP1 ATG16L2 ATP1A1 ATP6V0D2 BCAS2 BCAT1 BCKDHB BCL2 BCOR BLCAP BLTP3A BMP2K BTD C10orf67 CCL4L2 CCN3 CCND1 CCR2 CD1A CD209 CD226 CD40 CDC42SE2 CDH17 CDH22 CDIN1 CDK14 CDK6 CERT1 CHRM3 CHST15 CHST2 CHSY3 CIITA CLCN1 CLDN23 CLEC5A CLNK CLRN3 CMKLR1 CNIH1 COA7 COL6A5 COL6A6 COLEC12 CORO1C CPB1 CPXCR1 CREB3L2 CRISPLD2 CTLA4 CTNNB1 CTSB CTSD CTSL CTTNBP2 CXCL8 CYB561 CYB561A3 CYB5R2 CYBB CYBRD1 CYFIP1 CYLC2 CYP26A1 CYP4X1 DAO DARS1 DCN DDX24 DESI2 DLX5 DMXL2 DOCK4 DST DUSP1 ECHDC3 EED EFR3A EGR1 ELAPOR1 ENAH EPG5 EPOP ETFA FA2H FABP4 FABP5 FEM1C FERMT2 FGF5 FGF6 FJX1 FLRT2 FMN1 FNDC3B FNIP2 FPR3 FZD8 GALC GAPVD1 GAS6 GBE1 GCOM1 GEM GEMIN6 GIMAP6 GINS3 GNAQ GNS GOT1L1 GPR15 GPRIN3 GRIK2 GRIK4 GRSF1 GSTK1 GSTO1 HAPLN3 HAVCR2 HDAC9 HHIPL2 HINT1 HK2 HMBOX1 HOPX HRH1 HS3ST3B1 IFNGR1 IFNGR2 IGF1 IGF2R IL1A IL1RAP INHBA INO80C INPP5F INTS8 IQGAP2 ITGA6 ITGAV IYD KANK1 KCNA2 KCNH7 KCNJ15 KCNK9 KCNN3 KHDRBS2 KITLG KLRG2 KREMEN2 KTN1 LDHAL6B LDLRAD4 LEPROTL1 LHFPL2 LIG1 LIPA LMNA LMX1B LRFN5 LRIG1 LRP1 LRP12 LRRC4C LRRK2 MAF MAFB MAK16 MAP2K5 MAP4K4 MAPK4 MARCKSL1 MB21D2 MDFIC MED26 MED8 METTL6 MGLL MIEF1 MITF MKNK1 MMADHC MMP12 MRAP2 MRPL44 MSGN1 MSR1 MUC15 MUSK MYO1A MYRFL NAA25 NARS2 NCF2 NCKAP5L NCOA4 NEURL3 NHSL1 NIPSNAP2 NLN NOPCHAP1 NREP NRP2 NRXN3 NTN4 NUAK2 NUBP1 NXPH2 NYAP2 OLFML2B OLFML3 OLIG1 OLIG3 OR10P1 OSTF1 OTOGL OTUD1 P2RY6 PACRG PAPOLG PARM1 PATL1 PC PDE11A PDSS1 PHKB PHLDA1 PI15 PIK3CD PIM1 PLA2G6 PLA2G7 PLB1 PLEKHM2 PLXDC2 PLXND1 POU5F1B PPIH PPP1R17 PPP3R2 PRCP PRG4 PRLR PRR16 PTAFR PTGER4 PTGR3 PTPRG PYGL RAB27B RAB32 RAB35 RAB39A RAPGEF1 RAPGEF2 RASEF RASGRP3 RAX RBM43 RBM47 RBPJ REELD1 RFLNA RFTN1 RFX8 RGL1 RHBDL3 RND3 RNF111 RNF135 RNF169 RPF1 RPS6KC1 RSPO3 RSU1 S100A16 S1PR1 S1PR3 SASH1 SATB1 SDHD SEC63 SESTD1 SF3B1 SGPP2 SGSH SKOR1 SLAMF6 SLAMF7 SLAMF8 SLC12A9 SLC18A1 SLC1A7 SLC30A10 SLC44A2 SLC46A2 SLC5A11 SLC7A1 SLC7A8 SLC8A1 SLCO2B1 SNAI2 SND1 SNX6 SOCS2 SOD2 SORT1 SPCS3 SPEF2 SPIDR SPMIP2 SPRING1 SRC SRD5A3 ST7 STAT6 STX12 SULT1C2 SUMF1 SYS1 SYTL3 TAF1B TAS2R38 TBC1D1 TBC1D22A TBX15 TBXAS1 TCF4 TEX26 TFF3 TGFBI TIAM2 TIMP4 TLE1 TLR5 TLR8 TM4SF20 TMEM130 TMEM131 TMEM132B TMEM178B TMEM217 TMEM218 TMEM247 TMTC3 TNFRSF1A TNFSF15 TNIK TNKS TRIB1 TRIB2 TRIM33 TRIM55 TRMT5 TRPM1 TRPS1 TTC13 TTC27 TTC8 TUBB2A TVP23A UBE2E1 UBR2 UNC13C UPP1 USP36 USP40 USP46 USP6NL UST VAPA VAT1L VAV3 VCAN VPS13C VPS37A VRK2 WHRN WNT11 XRN1 XRN2 XYLT1 ZCCHC2 ZMAT4 ZNF366 ZNF385B ZNF462 ZNF496 ZNF511

Column: 12864_2025_12285_MOESM16_ESM.xlsx-A_Human-up-regulated-GeneID_human
Genes (1081): A1BG AAK1 ABAT ABCA1 ABCA5 ABCC6 ABHD14B ABHD2 ABHD3 ACACB ACADVL ACKR3 ACP3 ACSF2 ACSL1 ACSL3 ACSM3 ACTN1 ADA ADAM28 ADAM8 ADAMTSL4 ADCY3 ADGRD1 ADM ADNP ADPGK AFF3 AFMID AGER AGO4 AGTRAP AHCTF1 AIF1 AIFM3 AK1 AK4 AK9 ALDH1A2 ALMS1 ALOX5 AMPD2 ANGEL1 ANKAR ANKDD1A ANKMY1 ANKRD10 ANKRD13D ANKRD42 ANKRD6 ANPEP ANXA11 AOAH APLP2 APOA2 APOL6 APOM AQP9 ARAP2 AREG ARG1 ARHGAP21 ARHGAP35 ARHGEF40 ARL4A ARMC2 ARMC8 ARMH1 ARMH3 ARRDC3 ASGR1 ASGR2 ASPHD2 ATF5 ATF7IP2 ATM ATP1B1 ATP6V1E2 ATXN1 ATXN1L B2M B3GNT5 B4GALT1 BAG4 BAIAP2L1 BARD1 BASP1 BCAT1 BCL11A BCL2L2-PABPN1 BCL6 BDH2 BEGAIN BEST1 BHLHE40 BID BMAL1 BMP1 BPI BTAF1 BTF3L4 BTN2A2 BTN3A1 C16orf86 C17orf58 C1orf56 C2 C20orf96 C2orf92 C3orf62 C4orf33 C5AR1 C9orf72 CA11 CACNA2D3 CACNA2D4 CACUL1 CALCOCO2 CAMKK1 CAPN3 CAPRIN2 CASTOR1 CATSPER1 CAVIN3 CBLL1 CBX6 CC2D2A CCAR2 CCDC112 CCDC14 CCDC146 CCDC149 CCDC159 CCDC170 CCDC18 CCDC200 CCDC57 CCDC69 CCDC85C CCNB1IP1 CCNK CCSAP CCT6B CD101 CD14 CD163 CD164 CD300E CD36 CD4 CD46 CD63 CD74 CD81 CD83 CD86 CDA CDC27 CDC42EP1 CDH23 CDK5RAP1 CDK5RAP2 CDKN1A CDKN1C CDR2 CDV3 CEBPD CEMIP2 CENPC CEP295NL CEP95 CES4A CFAP45 CFD CHAF1A CHCHD10 CHD1 CHD2 CHKA CHRNB1 CHST11 CHST13 CHST15 CHST2 CIDEB CIMAP1B CIRBP CKAP2 CLCF1 CLCN6 CLDND2 CLEC11A CLEC12B CLEC1A CLEC4G CLIP4 CLMN CLSTN1 CLSTN3 CMTM4 CNEP1R1 CNOT1 CNTF COG3 COL18A1 COL9A2 COMMD9 COQ8A COXFA4L3 CPD CPEB4 CPM CPNE8 CPPED1 CPQ CPT1B CPVL CRABP2 CRBN CREB5 CRIP3 CRISPLD2 CRLF1 CRTAP CRY2 CSRNP1 CTNNAL1 CTNNB1 CTSK CUEDC1 CXCL16 CXCR4 CXCR5 CXXC5 CYB5R2 CYBRD1 CYP1B1 CYP2S1 CYSTM1 DAPK1 DBP DCAF1 DCBLD1 DCTD DCUN1D4 DDAH2 DDB2 DDIT3 DDIT4 DDX5 DECR1 DEDD DEDD2 DEF8 DELE1 DEMA1 DENND3 DHTKD1 DIPK2A DLEC1 DMAC2L DMXL1 DMXL2 DNAH1 DNAH17 DNAJA4 DNAJC25-GNG10 DNPH1 DOK2 DPH7 DPP7 DPYD DRC12 DRC3 DRC9 DSC2 DST DUSP1 DUSP10 DYNC2I1 DYRK4 DYSF E2F3 EAF1 EAF2 ECHDC1 ECHDC2 ECHDC3 EEF1G EFCAB13 EFHC1 EFNA4 EGR1 EHBP1 EID2 EIF3L ELF3 ENC1 ENG EPB41L3 EPHA1 EPHB2 EPHB6 EPOR ERC1 EREG ERF ERGIC1 ERMAP ERMN ETS2 F12 F2RL1 FAAH FADS1 FADS3 FAH FAM13A FAM229A FAN1 FANCD2 FANCI FARP2 FASTKD5 FAXDC2 FBN2 FBP1 FBXO11 FBXO41 FBXO7 FBXW7 FCER1A FCER2 FCGRT FCHSD1 FCN1 FDFT1 FEM1B FFAR2 FGD6 FHL3 FHOD1 FKBP11 FKBP14 FLVCR2 FLYWCH2 FN3KRP FNIP1 FOLR2 FOS FOSB FOSL1 FOSL2 FPGS FPR1 FRMD3 FTH1 FXYD6 FYTTD1 G0S2 GAB2 GABARAPL1 GABBR1 GALNT3 GAS6 GASK1B GBGT1 GCA GCHFR GFOD1 GGA2 GGT7 GIMAP4 GIMAP7 GK5 GLT1D1 GLUL GLYCTK GNB4 GNG5 GOLM2 GPAT3 GPBAR1 GPR162 GPR183 GPR27 GPRIN3 GRB10 GRHPR GRIN2C GSTK1 GSTM2 GUK1 GZF1 H1-10 H1-3 H2BC5 HAL HAS1 HAUS1 HBEGF HDAC9 HEBP2 HELZ HENMT1 HIF1A HMGN1 HMGN3 HMGN4 HNMT HNRNPA1 HNRNPH1 HNRNPH3 HORMAD1 HOXA5 HRH2 HSBP1L1 HSF4 HSH2D HSPA9 HSPB1 HTT HUS1 HYAL3 ICA1 ICA1L ICAM4 IDI1 IER3 IFI44 IFI44L IFITM10 IFRD2 IFT122 IFT43 IGF2BP2 IGF2R IGFBP7 IGFLR1 IKZF4 IL10 IL12RB1 IL17RC IL1R1 IL23A IL27RA ILF2 ILF3 IMMP2L IMPDH1 INTS10 IP6K2 IQCB1 IQCN IQSEC1 IRF2BP2 ITGA5 ITGAE ITGAX ITGB2 ITIH4 IVNS1ABP JADE2 JAG1 JAZF1 JDP2 JMJD1C JUN KCNC3 KCNH3 KCNJ15 KCNK7 KCNMB1 KCNQ1 KCTD15 KDM1B KDM3B KIF22 KIF27 KLF11 KLF7 KLHDC7B KLHL8 KNTC1 KRT10 KTN1 KYNU L3HYPDH LAMA5 LAMB1 LAMB2 LAP3 LCAT LGALS12 LGALS2 LIN7A LIN7B LIPN LIPT1 LMBR1 LOC728392 LPAR1 LPAR2 LPP LRP3 LRR1 LRRC23 LRRC4 LRRC7 LRRC75B LTB4R2 LTBP3 LTBP4 LY6G5C LY96 LYPD3 LYPLAL1 LYSMD2 LYST LYZ LZTS2 MAFF MAP3K1 MAP3K13 MAP3K2 MAP3K21 MARCHF6 MARCHF9 MARCO MASP2 MASTL MATCAP1 MB21D2 MBD4 MBOAT2 MCTP2 ME3 MED13 MED13L MED23 MEGF6 MEI1 MELTF METTL22 METTL9 MFAP4 MFSD2A MGAT4A MGLL MGMT MGST2 MICAL2 MIDN MIS18BP1 MLC1 MMP17 MMP25 MN1 MOAP1 MPHOSPH9 MPP7 MPZL1 MPZL2 MR1 MRAS MRNIP MROH6 MS4A14 MS4A7 MST1 MTFP1 MTMR11 MTRR MTSS1 MTURN MUC20 MXD1 MXD3 MYCL MYO10 MYO15B MYO19 MYO1E MYO7B MZF1 NAALADL1 NADSYN1 NAMPT NAPB NAPRT NCBP3 NCOA4 NDUFAF5 NECAB3 NECTIN2 NEK3 NEK6 NETO2 NEU3 NEU4 NEURL1 NFATC2IP NFKBIZ NID1 NINJ2 NIPAL2 NKX3-1 NLRP12 NLRP3 NME4 NME8 NME9 NOCT NOD2 NOL3 NOL4L NOP10 NOPCHAP1 NOXA1 NPL NR1D1 NR1D2 NR1I3 NR2C1 NR4A2 NR4A3 NREP NRG1 NRIP3 NT5C3B NUMB NUP42 NUP93 NUP98 NXPE3 OAF OCIAD2 OLIG1 ORMDL1 OSBPL1A OSBPL5 OSCAR OSM OSMR OTUD1 OVCA2 P2RX1 P2RY2 P4HTM PABPC4 PANX2 PAPLN PAQR6 PARP6 PARVG PATL2 PCBD1 PCGF3 PCM1 PCNX2 PCNX4 PCSK5 PDCD4 PDE4D PDE6B PDE6G PDGFC PDK4 PDLIM7 PDP1 PEBP1 PECAM1 PELI3 PEMT PER1 PER2 PET117 PFKFB3 PGPEP1 PHACTR1 PHC3 PHF1 PHF19 PHLDA2 PIGG PIGH PIK3IP1 PIK3R1 PIM3 PIWIL4 PJA2 PLA2G4C PLAGL1 PLB1 PLCB2 PLCD3 PLD3 PLEK PLIN3 PLK3 PLPPR2 PLXDC2 PLXNA2 PMP22 PMS2 PNOC PNPLA1 POGK POLE POLE3 POMC PPA1 PPARA PPCS PPIF PPM1F PPM1L PPM1N PPP1R15A PPP1R16B PPP1R26 PPP2CA PPP3CC PPWD1 PRC1 PRCC PRKCA PRKDC PRLR PRMT2 PRMT2IP PRNP PROK2 PROSER2 PRR11 PRR29 PRR33 PRRG4 PRSS21 PSPC1 PTAR1 PTGES PTGS2 PTK2 PTPRE PTX3 PYM1 PYURF QPCT QSOX1 QTRT2 RAB11FIP2 RAB11FIP4 RAB20 RAB34 RAB37 RAB4A RAD51B RAD54L2 RAN RANGRF RAPGEFL1 RASD1 RASGEF1B RASL11A RBM15 RBM34 RBM44 RBP7 RBPJ RCOR3 RCVRN REC8 RECK REM2 REPIN1 RETN RFLNB RFX5 RGCC RGS1 RGS12 RHBDD2 RHOF RIC1 RIMKLB RIN1 RIPK2 RIPOR1 RNASE1 RNF138 RNF139 RNF144B RNF19A RNF24 RO60 ROBO3 RPH3A RPUSD3 RRAGD RRP12 RSAD1 RSKR RSL1D1 RUFY4 RUSC2 RWDD3 RXFP4 RYK S100A8 S100A9 S100Z S1PR1 S1PR3 SAMD4A SAMD8 SAP30BP SARAF SAT2 SATB1 SAXO4 SBF2 SCCPDH SCIMP SCLT1 SCO2 SCRN1 SCRN2 SDC2 SDC4 SDR39U1 SDS SDSL SEC31B SEC61G SEL1L3 SEMA3C SEMA3F SERAC1 SERINC2 SERPINB2 SERPING1 SERTAD2 SEZ6L SF3A1 SF3B5 SFMBT2 SFXN4 SGK1 SGSM2 SGTB SHFL SHROOM1 SHTN1 SIDT1 SIGIRR SIN3A SIPA1L1 SIRAL2 SKA2 SKP1 SLC16A5 SLC18B1 SLC24A4 SLC25A29 SLC25A34 SLC25A37 SLC26A1 SLC27A3 SLC39A4 SLC3A2 SLC43A1 SLC43A3 SLC46A2 SLC47A1 SLC67A1 SLC7A5 SLC7A7 SLC9D1 SLCO3A1 SMAD3 SMAD7 SMARCD3 SMCO4 SNAI1 SNAI3 SNAP47 SNCA SNN SNRPN SNX29 SORBS3 SOX15 SOX4 SPACA6 SPART SPATA20 SPATC1L SPATS2 SPATS2L SPG11 SPHK1 SPIDR SPINT1 SPINT2 SPMIP4 SPOCK1 SPRY1 SRC SRD5A1 SRXN1 ST14 ST6GALNAC2 ST6GALNAC3 STAB1 STAC3 STARD13 STAU2 STEAP4 STK32C STK36 STK38L STMN3 STX1A STYXL1 SUSD1 SYCE1L SYCP2 SYNE1 SYNGR1 SYTL1 SYTL3 TAF1C TAF7 TAFA2 TAGLN TAMALIN TANC2 TARBP1 TDRD9 TERF2IP TESC TFRC TGIF2 TGOLN2 THBS1 THUMPD2 TIGAR TLDC2 TMBIM1 TMCC3 TMEM102 TMEM120B TMEM138 TMEM144 TMEM150A TMEM167B TMEM170A TMEM170B TMEM218 TMEM255B TMEM53 TMEM63C TMEM8B TMEM91 TMOD2 TMSB10 TMTC2 TNFAIP3 TNFRSF14 TNFSF10 TNFSF13B TNFSF8 TNK2 TNNC2 TNS1 TOB1 TOGARAM2 TOP1MT TP53I11 TPK1 TPP1 TRAF4 TRAPPC5 TREM1 TRIB1 TRIB3 TRIM13 TRIM22 TRIM38 TRIM52 TRIM58 TRIM69 TRIQK TRMO TRPT1 TSHZ3 TSPAN33 TSPOAP1 TSSK3 TST TTC21A TTC21B TTC3 TTYH2 TUBGCP2 TYMP UACA UBC UBE2E2 UBR4 UBXN11 UBXN2B UBXN7 UCN UGGT2 UPK3A UPP1 USP15 USP22 USP24 USP34 USP36 USP50 UTRN VAMP5 VASH1 VAT1 VCAN VIPR1 VMO1 VNN1 WAC WARS1 WDR49 WDR54 WDR59 WDR6 WIPI1 XKR8 XRCC5 XRCC6 XRRA1 YOD1 YPEL2 YPEL5 ZBTB1 ZBTB10 ZBTB43 ZBTB47 ZCCHC3 ZCWPW1 ZDHHC2 ZFAND2A ZFAND5 ZFP36L1 ZG16B ZGLP1 ZKSCAN2 ZMYM6 ZMYND15 ZNF195 ZNF25 ZNF292 ZNF316 ZNF317 ZNF318 ZNF354B ZNF394 ZNF395 ZNF428 ZNF438 ZNF503 ZNF516 ZNF532 ZNF580 ZNF641 ZNF655 ZNF697 ZNF791 ZSCAN2

Column: 12864_2025_12285_MOESM16_ESM.xlsx-A_Human-up-regulated-GeneName_human
Genes (1080): A1BG AAK1 ABAT ABCA1 ABCA5 ABCC6 ABHD14B ABHD2 ABHD3 ACACB ACADVL ACKR3 ACP3 ACSF2 ACSL1 ACSL3 ACSM3 ACTN1 ADA ADAM28 ADAM8 ADAMTSL4 ADCY3 ADGRD1 ADM ADNP ADPGK AFF3 AFMID AGER AGO4 AGTRAP AHCTF1 AIF1 AIFM3 AK1 AK4 AK9 ALDH1A2 ALMS1 ALOX5 AMPD2 ANGEL1 ANKAR ANKDD1A ANKMY1 ANKRD10 ANKRD13D ANKRD42 ANKRD6 ANPEP ANXA11 AOAH APLP2 APOA2 APOL6 APOM AQP9 ARAP2 AREG ARG1 ARHGAP21 ARHGAP35 ARHGEF40 ARL4A ARMC2 ARMC8 ARMH1 ARMH3 ARRDC3 ASGR1 ASGR2 ASPHD2 ATF5 ATF7IP2 ATM ATP1B1 ATP6V1E2 ATXN1 ATXN1L B2M B3GNT5 B4GALT1 BAG4 BAIAP2L1 BARD1 BASP1 BCAT1 BCL11A BCL2L2-PABPN1 BCL6 BDH2 BEGAIN BEST1 BHLHE40 BID BMAL1 BMP1 BPI BTAF1 BTF3L4 BTN2A2 BTN3A1 C16orf86 C17orf58 C1orf56 C2 C20orf96 C2orf92 C3orf62 C4orf33 C5AR1 C9orf72 CA11 CACNA2D3 CACNA2D4 CACUL1 CALCOCO2 CAMKK1 CAPN3 CAPRIN2 CASTOR1 CATSPER1 CAVIN3 CBLL1 CBX6 CC2D2A CCAR2 CCDC112 CCDC14 CCDC146 CCDC149 CCDC159 CCDC170 CCDC18 CCDC200 CCDC57 CCDC69 CCDC85C CCNB1IP1 CCNK CCSAP CCT6B CD101 CD14 CD163 CD164 CD300E CD36 CD4 CD46 CD63 CD74 CD81 CD83 CD86 CDA CDC27 CDC42EP1 CDH23 CDK5RAP1 CDK5RAP2 CDKN1A CDKN1C CDR2 CDV3 CEBPD CEMIP2 CENPC CEP295NL CEP95 CES4A CFAP45 CFD CHAF1A CHCHD10 CHD1 CHD2 CHKA CHRNB1 CHST11 CHST13 CHST15 CHST2 CIDEB CIMAP1B CIRBP CKAP2 CLCF1 CLCN6 CLDND2 CLEC11A CLEC12B CLEC1A CLEC4G CLIP4 CLMN CLSTN1 CLSTN3 CMTM4 CNEP1R1 CNOT1 CNTF COG3 COL18A1 COL9A2 COMMD9 COQ8A COXFA4L3 CPD CPEB4 CPM CPNE8 CPPED1 CPQ CPT1B CPVL CRABP2 CRBN CREB5 CRIP3 CRISPLD2 CRLF1 CRTAP CRY2 CSRNP1 CTNNAL1 CTNNB1 CTSK CUEDC1 CXCL16 CXCR4 CXCR5 CXXC5 CYB5R2 CYBRD1 CYP1B1 CYP2S1 CYSTM1 DAPK1 DBP DCAF1 DCBLD1 DCTD DCUN1D4 DDAH2 DDB2 DDIT3 DDIT4 DDX5 DECR1 DEDD DEDD2 DEF8 DELE1 DEMA1 DENND3 DHTKD1 DIPK2A DLEC1 DMAC2L DMXL1 DMXL2 DNAH1 DNAH17 DNAJA4 DNAJC25-GNG10 DNPH1 DOK2 DPH7 DPP7 DPYD DRC12 DRC3 DRC9 DSC2 DST DUSP1 DUSP10 DYNC2I1 DYRK4 DYSF E2F3 EAF1 EAF2 ECHDC1 ECHDC2 ECHDC3 EEF1G EFCAB13 EFHC1 EFNA4 EGR1 EHBP1 EID2 EIF3L ELF3 ENC1 ENG EPB41L3 EPHA1 EPHB2 EPHB6 EPOR ERC1 EREG ERF ERGIC1 ERMAP ERMN ETS2 F12 F2RL1 FAAH FADS1 FADS3 FAH FAM13A FAM229A FAN1 FANCD2 FANCI FARP2 FASTKD5 FAXDC2 FBN2 FBP1 FBXO11 FBXO41 FBXO7 FBXW7 FCER1A FCER2 FCGRT FCHSD1 FCN1 FDFT1 FEM1B FFAR2 FGD6 FHL3 FHOD1 FKBP11 FKBP14 FLVCR2 FLYWCH2 FN3KRP FNIP1 FOLR2 FOS FOSB FOSL1 FOSL2 FPGS FPR1 FRMD3 FTH1 FXYD6 FYTTD1 G0S2 GAB2 GABARAPL1 GABBR1 GALNT3 GAS6 GASK1B GBGT1 GCA GCHFR GFOD1 GGA2 GGT7 GIMAP4 GIMAP7 GK5 GLT1D1 GLUL GLYCTK GNB4 GNG5 GOLM2 GPAT3 GPBAR1 GPR162 GPR183 GPR27 GPRIN3 GRB10 GRHPR GRIN2C GSTK1 GSTM2 GUK1 GZF1 H1-10 H1-3 H2BC5 HAL HAS1 HAUS1 HBEGF HDAC9 HEBP2 HELZ HENMT1 HIF1A HMGN1 HMGN3 HMGN4 HNMT HNRNPA1 HNRNPH1 HNRNPH3 HORMAD1 HOXA5 HRH2 HSBP1L1 HSF4 HSH2D HSPA9 HSPB1 HTT HUS1 HYAL3 ICA1 ICA1L ICAM4 IDI1 IER3 IFI44 IFI44L IFITM10 IFRD2 IFT122 IFT43 IGF2BP2 IGF2R IGFBP7 IGFLR1 IKZF4 IL10 IL12RB1 IL17RC IL1R1 IL23A IL27RA ILF2 ILF3 IMMP2L IMPDH1 INTS10 IP6K2 IQCB1 IQCN IQSEC1 IRF2BP2 ITGA5 ITGAE ITGAX ITGB2 ITIH4 IVNS1ABP JADE2 JAG1 JAZF1 JDP2 JMJD1C JUN KCNC3 KCNH3 KCNJ15 KCNK7 KCNMB1 KCNQ1 KCTD15 KDM1B KDM3B KIF22 KIF27 KLF11 KLF7 KLHDC7B KLHL8 KNTC1 KRT10 KTN1 KYNU L3HYPDH LAMA5 LAMB1 LAMB2 LAP3 LCAT LGALS12 LGALS2 LIN7A LIN7B LIPN LIPT1 LMBR1 LPAR1 LPAR2 LPP LRP3 LRR1 LRRC23 LRRC4 LRRC7 LRRC75B LTB4R2 LTBP3 LTBP4 LY6G5C LY96 LYPD3 LYPLAL1 LYSMD2 LYST LYZ LZTS2 MAFF MAP3K1 MAP3K13 MAP3K2 MAP3K21 MARCHF6 MARCHF9 MARCO MASP2 MASTL MATCAP1 MB21D2 MBD4 MBOAT2 MCTP2 ME3 MED13 MED13L MED23 MEGF6 MEI1 MELTF METTL22 METTL9 MFAP4 MFSD2A MGAT4A MGLL MGMT MGST2 MICAL2 MIDN MIS18BP1 MLC1 MMP17 MMP25 MN1 MOAP1 MPHOSPH9 MPP7 MPZL1 MPZL2 MR1 MRAS MRNIP MROH6 MS4A14 MS4A7 MST1 MTFP1 MTMR11 MTRR MTSS1 MTURN MUC20 MXD1 MXD3 MYCL MYO10 MYO15B MYO19 MYO1E MYO7B MZF1 NAALADL1 NADSYN1 NAMPT NAPB NAPRT NCBP3 NCOA4 NDUFAF5 NECAB3 NECTIN2 NEK3 NEK6 NETO2 NEU3 NEU4 NEURL1 NFATC2IP NFKBIZ NID1 NINJ2 NIPAL2 NKX3-1 NLRP12 NLRP3 NME4 NME8 NME9 NOCT NOD2 NOL3 NOL4L NOP10 NOPCHAP1 NOXA1 NPL NR1D1 NR1D2 NR1I3 NR2C1 NR4A2 NR4A3 NREP NRG1 NRIP3 NT5C3B NUMB NUP42 NUP93 NUP98 NXPE3 OAF OCIAD2 OLIG1 ORMDL1 OSBPL1A OSBPL5 OSCAR OSM OSMR OTUD1 OVCA2 P2RX1 P2RY2 P4HTM PABPC4 PANX2 PAPLN PAQR6 PARP6 PARVG PATL2 PCBD1 PCGF3 PCM1 PCNX2 PCNX4 PCSK5 PDCD4 PDE4D PDE6B PDE6G PDGFC PDK4 PDLIM7 PDP1 PEBP1 PECAM1 PELI3 PEMT PER1 PER2 PET117 PFKFB3 PGPEP1 PHACTR1 PHC3 PHF1 PHF19 PHLDA2 PIGG PIGH PIK3IP1 PIK3R1 PIM3 PIWIL4 PJA2 PLA2G4C PLAGL1 PLB1 PLCB2 PLCD3 PLD3 PLEK PLIN3 PLK3 PLPPR2 PLXDC2 PLXNA2 PMP22 PMS2 PNOC PNPLA1 POGK POLE POLE3 POMC PPA1 PPARA PPCS PPIF PPM1F PPM1L PPM1N PPP1R15A PPP1R16B PPP1R26 PPP2CA PPP3CC PPWD1 PRC1 PRCC PRKCA PRKDC PRLR PRMT2 PRMT2IP PRNP PROK2 PROSER2 PRR11 PRR29 PRR33 PRRG4 PRSS21 PSPC1 PTAR1 PTGES PTGS2 PTK2 PTPRE PTX3 PYM1 PYURF QPCT QSOX1 QTRT2 RAB11FIP2 RAB11FIP4 RAB20 RAB34 RAB37 RAB4A RAD51B RAD54L2 RAN RANGRF RAPGEFL1 RASD1 RASGEF1B RASL11A RBM15 RBM34 RBM44 RBP7 RBPJ RCOR3 RCVRN REC8 RECK REM2 REPIN1 RETN RFLNB RFX5 RGCC RGS1 RGS12 RHBDD2 RHOF RIC1 RIMKLB RIN1 RIPK2 RIPOR1 RNASE1 RNF138 RNF139 RNF144B RNF19A RNF24 RO60 ROBO3 RPH3A RPUSD3 RRAGD RRP12 RSAD1 RSKR RSL1D1 RUFY4 RUSC2 RWDD3 RXFP4 RYK S100A8 S100A9 S100Z S1PR1 S1PR3 SAMD4A SAMD8 SAP30BP SARAF SAT2 SATB1 SAXO4 SBF2 SCCPDH SCIMP SCLT1 SCO2 SCRN1 SCRN2 SDC2 SDC4 SDR39U1 SDS SDSL SEC31B SEC61G SEL1L3 SEMA3C SEMA3F SERAC1 SERINC2 SERPINB2 SERPING1 SERTAD2 SEZ6L SF3A1 SF3B5 SFMBT2 SFXN4 SGK1 SGSM2 SGTB SHFL SHROOM1 SHTN1 SIDT1 SIGIRR SIN3A SIPA1L1 SIRAL2 SKA2 SKP1 SLC16A5 SLC18B1 SLC24A4 SLC25A29 SLC25A34 SLC25A37 SLC26A1 SLC27A3 SLC39A4 SLC3A2 SLC43A1 SLC43A3 SLC46A2 SLC47A1 SLC67A1 SLC7A5 SLC7A7 SLC9D1 SLCO3A1 SMAD3 SMAD7 SMARCD3 SMCO4 SNAI1 SNAI3 SNAP47 SNCA SNN SNRPN SNX29 SORBS3 SOX15 SOX4 SPACA6 SPART SPATA20 SPATC1L SPATS2 SPATS2L SPG11 SPHK1 SPIDR SPINT1 SPINT2 SPMIP4 SPOCK1 SPRY1 SRC SRD5A1 SRXN1 ST14 ST6GALNAC2 ST6GALNAC3 STAB1 STAC3 STARD13 STAU2 STEAP4 STK32C STK36 STK38L STMN3 STX1A STYXL1 SUSD1 SYCE1L SYCP2 SYNE1 SYNGR1 SYTL1 SYTL3 TAF1C TAF7 TAFA2 TAGLN TAMALIN TANC2 TARBP1 TBC1D7 TDRD9 TERF2IP TESC TFRC TGIF2 TGOLN2 THBS1 THUMPD2 TIGAR TLDC2 TMBIM1 TMCC3 TMEM102 TMEM120B TMEM138 TMEM144 TMEM150A TMEM167B TMEM170A TMEM170B TMEM218 TMEM255B TMEM53 TMEM63C TMEM8B TMEM91 TMOD2 TMSB10 TMTC2 TNFAIP3 TNFRSF14 TNFSF10 TNFSF13B TNFSF8 TNK2 TNNC2 TNS1 TOB1 TOGARAM2 TOP1MT TP53I11 TPK1 TPP1 TRAF4 TRAPPC5 TREM1 TRIB1 TRIB3 TRIM13 TRIM22 TRIM38 TRIM52 TRIM58 TRIM69 TRIQK TRMO TRPT1 TSHZ3 TSPAN33 TSPOAP1 TSSK3 TST TTC21A TTC21B TTC3 TTYH2 TUBGCP2 TYMP UACA UBC UBE2E2 UBR4 UBXN11 UBXN2B UBXN7 UCN UGGT2 UPK3A UPP1 USP15 USP22 USP24 USP34 USP50 UTRN VAMP5 VASH1 VAT1 VCAN VIPR1 VMO1 VNN1 WAC WARS1 WDR49 WDR54 WDR59 WDR6 WIPI1 XKR8 XRCC5 XRCC6 XRRA1 YOD1 YPEL2 YPEL5 ZBTB1 ZBTB10 ZBTB43 ZBTB47 ZCCHC3 ZCWPW1 ZDHHC2 ZFAND2A ZFAND5 ZFP36L1 ZG16B ZGLP1 ZKSCAN2 ZMYM6 ZMYND15 ZNF195 ZNF25 ZNF292 ZNF316 ZNF317 ZNF318 ZNF354B ZNF394 ZNF395 ZNF428 ZNF438 ZNF503 ZNF516 ZNF532 ZNF580 ZNF641 ZNF655 ZNF697 ZNF791 ZSCAN2
